Paper: PMC4712340
Source: Rummagene, which extracts columns of genes from supplementary tables. Genes are given as human symbols even where the study used another organism, and not in the table's order.

Column: aging-07-1171-s006.xlsx-S5-Table_S5_Essential_DNA_repair_genes_with_higher_expression_in_human_than_mouse_liver
Caption: mouse, and 34 had significantly higher expression in NMR than mouse (Tables S4 and **S5**)
Genes (33): MLH1, ALKBH2, TDG, XRCC6, CDKN1A, POLL, POLK, RPA2, GPS1, FANCC, CCNH, MBD4, FAN1, UBE2N, NEIL2, NTHL1, FANCL, UNG, TP53, POLM, XRCC3, MNAT1, GEN1, MSH3, RPA3, MGMT, MUTYH, NEIL3, MPG, NHEJ1, NEIL1, XRCC5, POLE

Column: aging-07-1171-s005.xlsx-S4-Unnamed_0
Caption: in human than mouse, and 34 had significantly higher expression in NMR than mouse (**Tables S4**)
Genes (34): PER1, NEIL1, MUTYH, TP53, FANCG, HLTF, TREX2, RAD17, POLK, NEIL2, MSH3, UBE2N, RFC5, MSH4, POLQ, GTF2H2, ATRIP, RAD51D, NHEJ1, FANCD2, XRCC6, TOPBP1, RAD18, DMC1, TDG, PMS2, POLL, ATR, MLH3, HELQ, CHEK1, POLD1, DCLRE1C, MBD4

Column: aging-07-1171-s004.xlsx-S3-Table_S3_Essential_DNA_repair_genes_with_higher_expression_in_mouse_than_human_and_NMR_liver
Caption: this analysis mouse had higher expression of only six genes involved in DNA repair (**Table S3**)
Genes (6): FANCM, GTF2H5, EME2, ERCC6, XRCC4, RPA1

Column: aging-07-1171-s003.xlsx-S2-Table_S2_Genes_encoding_proteins_involved_in_DNA_repair_in_human_and_mouse
Caption: a set of 130 genes involved in DNA repair activities in mouse and human (**Table S2**)
Genes (129): POLK, TREX1, GEN1, XPC, RAD17, CDKN1A, APEX2, ATR, MLH1, PRPF19, XPA, EXO1, POLB, GPS1, ATM, GTF2H3, SLX4, TDG, FANCD2, DCLRE1B, RFC1, PMS2, ERCC6, PCNA, SHPRH, UNG, UVSSA, XRCC5, RNF4, FANCB, PNKP, DCLRE1C, ALKBH3, NTHL1, EME2, UBE2B, ERCC5, APLF, POLL, RAD23B, FANCM, MSH3, DDB1, RPA3, HLTF, H2AX, NUDT1, PMS1, XRCC6, CHAF1A, ALKBH2, FAN1, XAB2, TDP1, RBBP8, MLH3, GTF2H2, BRCA2, DCLRE1A, ATRIP, NHEJ1, ENDOV, POLH, WRN, PARP3, MSH4, APTX, RAD1, XRCC3, CHEK2, RAD51D, RFC3, POLE, FANCE, TOPBP1, RNF8, PER1, ERCC3, BRCA1, POLQ, CCNH, MRE11, TREX2, BRIP1, MPG, MSH2, MDC1, COPS5, CLK2, TP53, MBD4, NEIL2, RNF168, MGMT, RAD51B, RPA1, POLD1, RFC5, SMUG1, FEN1, MNAT1, RDM1, XRCC4, GTF2H5, FANCC, POLM, RFC2, PARP2, DUT, RIF1, FANCG, UBE2N, LIG4, POLI, MAD2L2, PARP1, FANCL, RAD18, DMC1, MUTYH, RPA2, UBE2A, ERCC4, GTF2H1, HELQ, CHEK1, RAD50, NEIL1, GTF2H4

Column: aging-07-1171.nxml--Gene_symbol
Caption: set of 130 genes involved in DNA repair activities in mouse and human (Table S**2**)  Essential DNA repair genes having higher expression in human and NMR compared with mouseMBD4MSH3MUTYHNEIL1NEIL2NHEJ1POLKPOLLTDGTP53UBE2NXRCC6
Genes (12): UBE2N, TDG, POLK, MUTYH, NEIL1, TP53, XRCC6, NEIL2, MBD4, POLL, MSH3, NHEJ1
